Paper: PMC12571801
Gene lists read by software from the paper's tables and supplementary files (Rummagene). Names were converted to human gene symbols, whatever the organism studied; row order is not kept.

Column: fcimb-15-1654185.nxml-Table_2-Gene_symbol
Genes (8): PLEKHA4, MIGA1, ZC3HAV1, CEACAM16, MAN1B1, TMCC2, KLHL3, RUNX1
